Source: Rummagene, which extracts columns of genes from supplementary tables. Genes are given as human symbols even where the study used another organism, and not in the table's order.

Genes (96): AICDA, ALOX12, AMD1, APAF1, ATF2, ATF4, ATF7, BAD, BAX, BBC3, BCL2L11, BCL2L2, BIK, BMF, BMI1, BOK, BUB1, CAMLG, CBX7, CD19, CDK4, CHEK1, CKS1B, COPS6, CRADD, CREBBP, CUL9, DDX3X, DMP1, DNMT3B, DPY30, E2F1, E2F2, E2F3, E2F4, EIF2AK4, EIF5A, EZH2, FNIP1, H2AX, HDAC1, HDAC2, IBTK, ID2, IL7R, KAT2A, KAT5, KAT6A, KDM6A, KLRK1, KSR1, MAX, MCL1, MDM2, MDM4, MGA, MIF, MNT, MPL, MSH2, MTAP, MTBP, MYSM1, OGG1, PARP1, PARP14, PARP2, PCGF6, PIN1, PKNOX1, PMAIP1, PML, PPM1D, PRDM11, PRDM15, PRF1, PRMT5, RAC1, RAG1, RIPK3, RPL24, RPL38, RUNX1, SKP2, SMARCAL1, SMYD2, SUV39H1, SUZ12, TP73, UNG, WRN, XPO1, ZBTB17, ZFP36L1, ZMAT3, ZRANB3
Column: cells-12-00037.nxml--Name
Caption: At last, the combination of an established MYC-driven cancer mouse model, such as Eµ-Myc (**Table 1**)  List of all mouse models analyzed combined with the Eµ-Myc transgene and their respective survivalµMT (IgM heavy chain)4E-BP1A1/BFL-1AIDALOX12AMD1EIF5AAMPKα1APAF1ATF2ATF4ATF7BADBAXBCL-2BCL-WBCL-xBIF-1BIKBIMBMFBMI1BOKBTK/TECBUB1CAMLCaspase 9Caspase 2CBX7CD19CDK4CHK1CKS1CREBBPcRELCSN6CUL9DDX3XDICERDMP1DNMT3BDPY30E2F1E2F2E2F3E2F4E6APEZH2FNIP1FOXOGCN2GCN5H2A.XHDAC1HDAC2IBTKID2IL6R (gp130)IL7RINK4A/P16INK4C/P18KLRK1KSR1L24L38LGLMAD2MAXMCL1MDM2MDM4MDMXMGAMHCIIMIFmiR146amiR-17-92MIZ-1MNTMOZMPLMSH2MTAPMTBPMYSM1NFKB1/P105NFKB2/P100NOXANucleosteminODCOGG1p19/ARFp27p38p53P73PARP1PARP2PARP14PCGF6PFPPIN1PLCβ3PLCγ2PMLPRDM11PRDM15PREP1PRMT5PUMARAC1RAG1RAIDDRAP1RAPTORpRBRIPK3RUNX1SAE2ScribbleSeptin 4Sirtuin 4SKP2SMARCAL1SMYD2SUV39H1SUZ12TCRαTCRΔTEL2TIP60TIS11BTRAIL-RTristetraprolinUCH-L1UNG1UTXWIP1WRNXPO1ZMAT3ZRANB3

Paper: PMC9818924
